Gene lists read by software from the paper's tables and supplementary files (Rummagene). Names were converted to human gene symbols, whatever the organism studied; row order is not kept.

Genes (7): DUXB TPRX1 DUXA ARGFX NOBOX DPRX TPRX2
Column: srep28995.nxml--Gene_name
Caption: The full gene names, references, identifiers, cloning primers and clone origins are shown in **Table 1**  Cloning of PRD-like homeobox genesARGFXCPHX1CPHX2DPRXDUXADUXBNOBOXTPRX1TPRX2

Paper: PMC4944136 (part 3 of 3)
